Paper: PMC3448519
Source: Rummagene, which extracts columns of genes from supplementary tables. Genes are given as human symbols even where the study used another organism, and not in the table's order.

Column: 2045-5380-2-15-S1.docx-0-Cluster_1_Increased_in_Responder_vs_Non-responder_at_4_weeks_1
Caption: (in weeks, after starting treatment with lithium) as a within subjects factor. There were **1**  Additional file 1Table S1. Fold difference and p-value for each of 127 genes, grouped by cluster, that showed a significant group x time interaction (i.e. difference in degree or direction of change between lithium-responders and non-responders) after FDR correction for multiple testing , and a fold-difference ≥ 1.3 between lithium responders and non-responders at least one time-point after treatment initiation  Click here for file
Genes (20): ARHGAP24, BLNK, CCDC186, FAF2, FCHSD2, GPBP1, HADH, IRS2, LXN, MAP7, RASA2, SF3A1, SPAG9, SYVN1, TARS3, TEX2, TMEM131, TRIM23, ZNF136, ZNF654

Column: 2045-5380-2-15-S1.docx-1-Cluster_2_Decreased_in_Responder_vs_Non-responder_at_4_weeks_1
Genes (13): BAK1, CINP, CMTM1, ETHE1, HBZ, MXD3, PEX16, PFDN6, PSENEN, RETN, STOML1, U2AF1L4, VPS9D1

Column: 2045-5380-2-15-S1.docx-2-Cluster_3_Increased_in_Responder_vs_Non-responder_at_6_weeks_FDR_0_05_1
Genes (40): ABCA3, ACCS, ADGRL1, ANO9, BMF, C1orf159, CA11, CD79A, CENPT, CEP68, DHDH, DIP2C, DNHD1, EEF1AKMT3, GAMT, GNG7, GPC2, HLA-DOB, IKZF4, LAMA5, LAX1, LRRC56, NIBAN3, NOXA1, PCYOX1, PLXNA1, PTGR3, ROBO3, SAMD1, SEMA4F, SERPINH1, SYNGR1, TCL1A, TMEM187, TPM2, TRIM3, USE1, ZFHX3, ZFTRAF1, ZNF500

Column: 2045-5380-2-15-S1.docx-3-Cluster_4_Decreased_in_Responder_vs_Non-responder_at_6_weeks_1
Genes (36): ACP5, AHSP, ARL4A, BMP2K, BPGM, C9orf78, CA1, CDKN2D, CLEC4A, COX17, DBI, DYRK3, E2F2, GYPB, GYPE, HBD, IFIT1B, KCNJ15, KMT5A, PAPSS2, PITHD1, RNF10, SLC2A1, SNCA, TBCEL, TENT5C, TMCC2, TMOD1, TRIM10, TRPM6, TXN, UBE2H, UBE2O, UQCRB, XK, ZMAT2
